Paper: PMC11131103
Source: Rummagene, which extracts columns of genes from supplementary tables. Genes are given as human symbols even where the study used another organism, and not in the table's order.

Column: Data_Sheet_1.docx-0-Gene
Genes (15): PDZK1, EIF2AK3, CTSK, SOD3, GPT2, ZC3H7A, GGT5, ATF4, HSPA5, OGT, GAPDH, DDIT3, PRDX6, ATF6, SLC25A37

Column: Data_Sheet_1.docx-1-Gene_name
Genes (30): SOD3, TRPM7, SDR9C7, PIWIL4, CC2D2A, NFKBIZ, ANKRD24, CCDC138, ALDH5A1, FBLN2, RDH13, ZNF473, CCDC191, SLC9C1, CCL20, CXCL8, WSB1, ALS2CL, FBXO39, FNBP4, DMP1, TOP1MT, ZC3H12A, WDR97, NR1D1, GGT5, GPT2, MEIOB, LSMEM2, DECR2

Column: Data_Sheet_1.docx-2-Gene_name
Genes (28): CLCN1, APOA4, CREB3L3, DPYS, AP3B2, CARD14, BEST4, CAPN2, NEMP2, REC114, ADH1C, LCT, PHYH, EPPK1, DQX1, ABHD4, ZNF132, SLC25A20, DDX59, FBXO39, GTSF1, SLC25A37, WDR35, G6PC1, ALS2CL, TTLL3, TRUB1, RAB30

Column: Data_Sheet_1.docx-3-Gene_name
Genes (30): PAN2, PIEZO1, TAC3, ZMYM6, NAA16, FLYWCH2, GGT5, PLAC8, CTSK, OGT, SREK1, ZNF473, SLC25A37, TOP1MT, LGMN, RDH13, PRPF39, FNBP4, PDZK1, HOXB3, EFCAB5, HNRNPH1, ZC3H7A, TAF1, GPT2, CCDC138, MVB12B, PRDX6, ZNF251, FGFBP1

Column: Data_Sheet_1.docx-5-Genes
Genes (6): GGT5, SLC25A37, ATF4, DDIT3, SOD3, PRDX6
